Paper: PMC4013350
Source: Rummagene, which extracts columns of genes from supplementary tables. Genes are given as human symbols even where the study used another organism, and not in the table's order.

Column: cjc-30-04-240.nxml--Histone_H3Lys4_Methyltransferases
Caption: and SETD1B for Set1, MLL1/ALL-1/HRX and MLL2/HRX2/WBP7 for Trx, and MLL3/KMT2C and MLL4/ALR for Trl[9](**Table 1**)  Complexes of mammalian histone H3Lys4 methyltransferasesTrlMLL1WDR5MEN1PTIPPA1
Genes (6): ASH2L CXXC1 DPY30 NCOA6 RBBP5 SETD1A

Column: cjc-30-04-240.nxml--Set1
Caption: and SETD1B for Set1, MLL1/ALL-1/HRX and MLL2/HRX2/WBP7 for Trx, and MLL3/KMT2C and MLL4/ALR for Trl[9](**Table 1**)  Complexes of mammalian histone H3Lys4 methyltransferasesTrlMLL1WDR5MEN1PTIPPA1
Genes (5): KMT2A MEN1 PAGR1 PAXIP1 WDR5
